Gene lists read by software from the paper's tables and supplementary files (Rummagene). Names were converted to human gene symbols, whatever the organism studied; row order is not kept.

Genes (39): PPP1R42 ALKBH1 ISCA1 ULK4 ACIN1 HERC3 TPCN1 TPR DHX8 TCHH SENP8 SETD2 DMC1 PTCD1 SNRPD1 SUPT6H SMC1A IRAK4 CDK12 SEC63 TNKS2 KCNA6 SLC1A2 FBH1 CBR1 PRKAA1 DHODH ACP6 TUBA4A CABIN1 EEF1AKMT4 EPS15 HERC6 ESS2 ATRX PKD2 GTPBP4 TBCD GSTA1
Column: aem.00591-24-s0002.xlsx-S1_coHS-DEG-abbreviation

Genes (122): PDIA6 STX7 RPS17 SNU13 PRPF31 SRPRB ALG11 RPS4X PSMA4 SEC63 SNRNP200 CA2 RPL19 HUWE1 P4HB SNRPA1 RBX1 CDC20 RPL24 HPD UBE3C RPA1 SUOX SNRPE POLR2H MGAT1 HSP90AB1 RPS19 RPL5 RPS3 RPL13A UBE2A RPS21 PSMC3 ALG14 STX1B GPT MGRN1 HERC3 RPL13 SRP72 RPL23 IVD POLR2B SPCS2 APC2 SKP1 RPS9 SF3A1 UBE2K POLR3B AMT RPL9 GANAB RPS3A VAMP7 POLR2G PPIH RPL17 POLR1D PSMB3 SEC13 RPS27A UBA1 PSMC6 RPS18 CUL3 RPS12 UBE3A RPL30 ANAPC11 SF3B1 PSMD11 LSM6 RPL10A UBE2Q1 RPL36 MOGS PSME4 UBE2G1 HSPD1 STX16 UBE2W PPCS RPL12 STUB1 RPL18 SNRPD2 RPL4 RPS15 RPL22 ALDH6A1 RPSA RPS25 STX6 ACAA1 SEC61G POLR3D UBE3B CDC27 RPS5 RPL28 RPL35 UBE4B SF3A2 RPL7 SF3B4 POLR2A BIRC6 ETHE1 HYOU1 RPS7 ALG6 SNRPD1 POLR2J RPL37 RPS23 TAT RPL21 POLR2C RPL26 RPL32
Column: aem.00591-24-s0002.xlsx-S3_N_metabolism-abbreviation

Paper: PMC11837503
